Paper: PMC11927683
Gene lists read by software from the paper's tables and supplementary files (Rummagene). Names were converted to human gene symbols, whatever the organism studied; row order is not kept.

Column: main.nxml-Table_2-SNP
Genes (8): APOB, APOC1, APOE, CELSR2, LDLR, MAU2, SMARCA4, TOMM40
